Paper: PMC7288301
Source: Rummagene, which extracts columns of genes from supplementary tables. Genes are given as human symbols even where the study used another organism, and not in the table's order.

Column: genes-11-00572.nxml--Predicted_miR-1253_Targets_Compared_w_Scrambled_Control
Caption: our list of 117 predicted targets and which were differentially expressed in hypertensive women (**Table 1**)  Summary of the predicted miR-1253 targets repressed in HAECs *ABCB10ACO1ACSL1DCUN1D5DPYSL2DUSP14MSNPARP1PDE12POLA1PTGER4RAB27ARSU1RXRASEC62SERINC3SPARCTFRCTMEM127TNS3TOPBP1UBE2NWASF2
Genes (23): RXRA, SERINC3, PDE12, SPARC, TOPBP1, RSU1, RAB27A, TFRC, DCUN1D5, TMEM127, TNS3, DUSP14, SEC62, PARP1, UBE2N, MSN, ABCB10, PTGER4, DPYSL2, ACO1, POLA1, ACSL1, WASF2
